Paper: PMC9456058
Source: Rummagene, which extracts columns of genes from supplementary tables. Genes are given as human symbols even where the study used another organism, and not in the table's order.

Column: ijms-23-09707.nxml--Type
Genes (5): BBS2, CS, MECP2, PLP1, TCF4

Column: ijms-23-09707.nxml--Disease
Genes (8): BBS2, CS, ID1, MECP2, MTR, NLRP3, PLP1, TCF4
